Paper: PMC8607722 (part 15 of 20)
Source: Rummagene, which extracts columns of genes from supplementary tables. Genes are given as human symbols even where the study used another organism, and not in the table's order.

Column: 40246_2021_368_MOESM3_ESM.xlsx-DE-VISP-Unnamed_4
Caption: We have used single-cell RNAseq data from **3**  Additional file 3. Supplementary Tables - 4, 10, 13, 14, 17, 18, 19
Genes (676): ABLIM1, ACSL3, ACTB, ACTG1, ACTN1, ACTN2, ADAMTS17, ADCYAP1R1, ADGRA1, ADGRL3, ADRB1, AGFG1, AGPAT4, AIM2, AK5, AKAP13, AKAP5, AKAP7, ALCAM, ANAPC4, ANKRD18A, ANKRD28, ANKRD34C, ANO3, ANO4, AP1S2, APLP1, APOD, ARFGEF3, ARHGAP12, ARHGAP29, ARHGEF7, ARID1B, ARL4C, ARPP19, ART3, ASAP2, ASCL1, ATP10D, ATP1A2, ATP1B1, ATP1B2, ATP2B2, ATP2B4, ATP2C1, ATP6V1G1, ATP8A1, B3GALT2, B3GLCT, BAIAP2, BARD1, BAZ2B, BCL11A, BEX3, BHLHE22, BLTP1, BMP8A, BMPR2, BRINP1, BRINP3, BTBD3, C11orf87, C2orf80, C6orf141, CACNA1E, CACNG3, CACNG8, CADPS2, CALD1, CALN1, CAMK1D, CAMK2G, CAMKK1, CAMKK2, CBLN2, CBLN4, CCDC136, CCDC68, CCDC85A, CCK, CCNG2, CCNI, CD59, CD74, CDH10, CDH18, CDH20, CDH7, CDH9, CDS1, CDS2, CELF4, CEMIP, CHD3, CHD4, CHGA, CHN2, CHRNA3, CHST15, CLEC16A, CLEC3A, CLK4, CLMN, CLSTN1, CLU, CNIH3, CNKSR2, CNR1, CNTN1, CNTN5, CNTNAP2, CNTNAP4, CNTNAP5, COBL, COBLL1, COL11A1, COL24A1, COL6A1, COLGALT2, CORO6, CPLX2, CPNE4, CPNE5, CPNE8, CPNE9, CRACDL, CREG2, CRIP2, CRYM, CSGALNACT1, CSMD2, CSMD3, CSRNP3, CSRP1, CST3, CTDSPL, CTTNBP2, CUX1, CUX2, CXXC4, DAPK1, DCLK1, DDAH1, DIP2A, DIP2B, DIRAS2, DKK3, DLG2, DLG5, DLGAP2, DMD, DMP1, DOCK10, DOCK4, DOK5, DPP10, DPY19L3, DST, DTNA, DUSP1, EDNRA, EEF1A1, EFNA5, EFR3A, EFR3B, ELAPOR1, ELAPOR2, ELMO1, ELMOD1, ELOVL5, EML4, EML6, ENC1, ENPP5, ENTPD4, ENTREP2, EPB41L2, EPB41L3, EPHA3, EPHA4, EPHB6, EPN2, ERBB4, ERG28, ERICH3, ESRRG, ETS2, ETV1, EXTL2, EYA4, FAM13A, FAM171B, FAM78B, FANCL, FAR1, FAT3, FBXO32, FGF13, FGFR1, FGFR1OP2, FHL2, FIGN, FLRT3, FMN1, FMNL2, FNDC5, FOXP1, FRAS1, FRY, FSTL1, FTL, FUT9, FXYD6, GABRA1, GABRA4, GABRB1, GABRB2, GABRD, GABRG3, GAD1, GAD2, GAP43, GASK1B, GCC2, GDA, GFRA1, GLCCI1, GLDN, GLIPR1, GLRA3, GMFB, GNAL, GNG2, GOLGA7B, GOLM2, GPHN, GPLD1, GPM6B, GPR12, GPR161, GPR22, GPR26, GPRIN3, GRAMD2B, GRIA1, GRIA3, GRID2, GRIK1, GRIK2, GRIK3, GRIK4, GRIN2A, GRIN2B, GRK3, GRM4, GRM7, GSE1, GSN, GSTM3, GUCY1A1, HCN1, HDAC9, HIP1R, HLF, HMGB2, HOMER1, HOOK2, HOPX, HS3ST1, HS3ST4, HS6ST2, HS6ST3, HSPH1, HTR2A, HTRA1, HYCC1, ID2, IGFBP3, IGK, IL1RAPL2, ILDR2, INA, INF2, INPP5F, IPO5, IRAG2, ITGA11, ITGAV, ITGB8, ITPR1, ITPR2, JAK1, KATNBL1, KCNA1, KCNA2, KCNA3, KCNAB3, KCNH3, KCNIP1, KCNK1, KCNMB4, KCNT2, KCNV1, KCTD1, KIAA0319, KIAA0930, KIAA1217, KIAA1549, KIF5C, KLHL5, KLHL7, LAMP5, LDB2, LDHB, LIFR, LIMCH1, LIN7A, LINGO2, LMF1, LMO3, LMO7, LOC105375817, LOC105377864, LRP2BP, LRRC28, LRRC49, LRRC4C, LRRC8B, LRRFIP1, LRRK2, LRRTM1, LRRTM3, LRRTM4, LUC7L3, LYSMD4, MAGI1, MAGI3, MAN1A1, MAN2A1, MAP2, MAP3K13, MAP9, MARK1, MAST3, MAST4, MATR3, MBOAT2, MBP, MC4R, MCTP1, MEF2A, MEF2C, MEIS2, MERTK, MET, MGLL, MGST3, MICAL2, MICAL3, MID1, MKNK1, MLIP, MLLT11, MMP3, MOBP, MOSMO, MPC1, MPDZ, MPHOSPH8, MPPED2, MRTFB, MT3, MTERF2, MTHFD1, MTSS1, MYL12B, MYO16, MYO5A, NAP1L1, NAPB, NAPEPLD, NCAM2, NCEH1, NCOA3, NCOR2, NDRG1, NDRG3, NDRG4, NDST3, NECAB1, NELL1, NETO2, NFIA, NFIB, NGEF, NLGN1, NNAT, NOVA1, NPNT, NPR2, NPTX1, NPTX2, NPY1R, NR1D2, NRCAM, NRXN3, NSG2, NSMAF, NTNG1, NTRK3, NYAP2, OLFM3, OPCML, OPN5, OPTN, OSBP2, OSBPL2, OXGR1, P2RX7, PAK3, PALM2AKAP2, PAM, PAPSS2, PARM1, PATJ, PBX1, PCDH10, PCDH17, PCDH7, PCDH9, PCLO, PCMTD1, PCNT, PCOLCE2, PCP4L1, PCSK1, PCSK2, PDE1A, PDE1C, PDE3A, PDE4D, PDE4DIP, PDE8B, PDP1, PDZD2, PEG3, PENK, PEX5L, PFKFB2, PFKFB3, PFN2, PGM2L1, PGRMC1, PHACTR2, PHLDB2, PHYHIPL, PITPNC1, PLAGL1, PLCH1, PLCXD3, PLEKHA1, PLEKHA6, PLEKHH2, PLOD2, PLXNA2, PLXNA4, PLXNC1, PMAIP1, POGK, POU3F2, POU6F2, PPM1H, PPM1J, PPP1R12A, PRDM8, PRKAR1A, PRKCA, PRKG1, PRMT8, PRPS2, PRR16, PSD2, PSMF1, PSRC1, PTCHD4, PTEN, PTER, PTGDS, PTK2B, PTMA, PTN, PTPN4, PTPRD, PTPRK, PTPRN2, PTPRR, PTPRT, PTTG1, PXDN, QDPR, QKI, RAB3B, RALB, RAP1GDS1, RAPGEF4, RAPGEF6, RASD2, RASGRF1, RASL10A, RASSF6, RAVER2, RBFOX2, RBFOX3, RBM25, RBMS1, RCAN2, REEP5, RET, RFTN1, RGS12, RHOBTB3, RIMKLB, RIMS2, RNASET2, RNF112, RNF144A, RNF19A, RORA, RORB, RPH3A, RPS6KA2, RTN1, RUNX2, RXFP1, RYR2, RYR3, SASH1, SATB1, SATB2, SCAI, SCD, SCN1A, SCN3A, SCN3B, SCN7A, SCPEP1, SCRG1, SDCBP, SEC14L1, SEC14L5, SEMA3A, SEMA3E, SEMA6A, SEMA6D, SERPINE2, SERPINI1, SH3GL3, SIDT1, SIK3, SIPA1L1, SIPA1L2, SLC12A5, SLC16A7, SLC17A6, SLC20A1, SLC23A2, SLC25A27, SLC2A13, SLC38A1, SLC44A1, SLC44A5, SLC6A1, SLC6A17, SLC8A1, SLIT2, SLITRK1, SMAP1, SMIM29, SMIM43, SMYD2, SNCA, SNTG1, SNX3, SOHLH1, SORCS1, SORL1, SORT1, SOX2, SOX5, SPARCL1, SPOCK1, SPOCK3, SPON1, SPRY1, SRRM3, SRRM4, SSBP2, ST8SIA4, STAC, STARD13, STXBP6, SUCLA2, SUSD4, SV2B, SYCP2, SYN2, SYNJ2, SYT13, SYT6, SYTL2, TADA1, TAFA1, TAFA2, TANC1, TBC1D1, TBC1D30, TBK1, TDRD6, TENM1, TENM2, TERF2IP, TESPA1, TF, TGFBR3, THEMIS, THRB, THSD7A, THY1, TLE4, TLN2, TMEFF2, TMEM132B, TMEM144, TMEM215, TMEM8B, TMSB10, TMTC4, TPD52L1, TRAF5, TRB, TRHDE, TRMT9B, TRPC3, TSPAN14, TTC17, TTLL7, TTYH1, TUBB4A, TYRO3, UBB, UBE2E3, UBL3, UCHL1, UNC13B, UNC13C, USP53, UTRN, VAV3, VIPR1, VIPR2, VPS41, VSNL1, VSTM2A, VWC2L, VXN, WASF1, WLS, ZBBX, ZBTB35, ZEB1, ZEB2, ZMAT1, ZNF365, ZNF385B, ZNF385D, ZNF536

Column: 40246_2021_368_MOESM3_ESM.xlsx-DE-VISP-Unnamed_5
Caption: We have used single-cell RNAseq data from **3**  Additional file 3. Supplementary Tables - 4, 10, 13, 14, 17, 18, 19
Genes (595): ABRACL, ACOT7, ACTB, ACTG1, ACVR1C, ADD3, ADGRL3, ADRA1A, AKAP12, ALCAM, ALDOA, ALDOC, AMN1, ANAPC13, ANKRD36, ANKRD36C, AP1S2, AP2M1, APOO, ARHGAP20, ARHGAP29, ARL2BP, ARL4A, ARL6IP1, ARL8B, ART3, ASAP2, ASPH, ATF4, ATP1A2, ATP1B1, ATP2A2, ATP5F1A, ATP5F1B, ATP5MC3, ATP5MF, ATP5MJ, ATP6AP2, ATP6V0D1, ATP6V1A, ATP6V1B2, ATP6V1C1, ATP6V1D, ATP6V1E1, ATP6V1F, ATP6V1G2, ATRNL1, ATXN10, ATXN7L3B, BAALC, BASP1, BAZ2B, BCAT1, BCL11A, BEND5, BEND6, BEX1, BEX2, BEX3, BEX4, BEX5, BLOC1S2, BNIP3L, BSN, BTF3L4, C11orf87, CACNA1E, CACYBP, CADM2, CADPS2, CALM1, CALM2, CALN1, CAMK2D, CAMK2N1, CBLN2, CBLN4, CCDC85A, CD63, CD74, CDC42, CDH10, CDH13, CDH7, CDH8, CDH9, CDK14, CDK6, CELF4, CEP15, CFL1, CHCHD2, CHGA, CHMP5, CHN1, CHN2, CISD1, CLIP3, CLMN, CLSTN1, CLTA, CLTB, CLTC, CMAS, CNTN4, CNTNAP4, COA3, COL11A1, COL16A1, COL19A1, COL24A1, COL9A1, COPS8, COX5A, COX6B1, COX7A2, COX7A2L, COXFA4, CPLX2, CPNE4, CREG1, CRIP2, CRYM, CSMD2, CTNNAL1, CUX1, CUX2, CYCS, CYRIA, DAPK1, DCAF6, DCTN6, DDAH1, DDX17, DGKB, DGKH, DIRAS2, DKK3, DLG1, DMD, DNAH7, DNAJA1, DNAJB6, DNAJC6, DNM1, DOCK10, DPYSL2, DSTN, DUSP6, DYNC1I1, DYNLL1, DYNLRB1, DYNLT3, EFHD2, EFNB2, EHD3, EID1, EIF1AX, EIF1B, EIF4A2, EIF4G2, ELAVL2, ELAVL4, ELMO1, EMC4, EML6, ENO1, ENO2, EPB41L3, EPHA3, EPS15, ERBB4, ERC1, ERICH3, ETV1, FABP3, FAIM2, FAM3C, FAT3, FGF12, FMN1, FNBP1L, FNDC5, FXYD6, FXYD7, G3BP2, GAB1, GABARAP, GABARAPL1, GABARAPL2, GABRG2, GAD1, GAD2, GALNT17, GAP43, GAPDH, GCC2, GDA, GHITM, GLDN, GLIPR1, GLO1, GLRB, GLRX, GLUL, GMFB, GNAL, GNAQ, GNAS, GNG2, GNG3, GOLGA8B, GOLIM4, GOT1, GPR158, GPR26, GPRIN3, GPX4, GRIK1, GUCY1A2, GUCY1B1, H2AZ1, H4C3, HDGFL3, HECA, HIGD1A, HINT1, HLF, HPCA, HPRT1, HS3ST2, HS6ST3, HSBP1, HSP90AA1, HSP90AB1, HSPA8, HTR2A, HTRA1, ID2, IFIT1, IL1RAPL1, ILDR2, INA, INPP4B, INPP5F, IPCEF1, IRAG2, ISCU, ITGA11, ITGAV, ITGB8, ITPR2, JAM2, KCNC2, KCNH8, KCNIP1, KCNIP2, KCNIP4, KCNK2, KCNQ3, KCNQ5, KCNT2, KCNV1, KCTD16, KHDRBS3, KIAA1191, KIAA1217, KIAA1549L, KITLG, KLC1, KLHL5, KRAS, KRT222, LAMP5, LDHA, LDHB, LHFPL6, LHX2, LIMCH1, LINGO2, LMF1, LMO3, LMO7, LNX2, LOC105377864, LRATD1, LRRC4C, LRRIQ1, LRRK1, LUC7L3, MACROD2, MAF, MAN1C1, MAP1B, MAP1LC3B, MAP7D2, MAT2B, MATR3, MBP, MDH1, MDH2, MEA1, MEAF6, MED10, MEIS2, MGLL, MGST3, MKX, MLLT11, MOAP1, MORF4L1, MORF4L2, MPC2, MRFAP1, MTURN, MYL12B, MYLK, MYO16, MYO1B, NAA20, NAB1, NAP1L2, NAP1L3, NAP1L5, NAPA, NAPB, NAV1, NCALD, NDRG1, NDRG3, NDRG4, NDST3, NDUFA1, NDUFA5, NDUFV2, NECAP1, NEDD8, NEFL, NEFM, NEGR1, NEK11, NEUROD6, NFIA, NGRN, NIPAL2, NKIRAS1, NRCAM, NREP, NRN1, NRSN1, NSF, NTM, NTN4, NTRK3, NUDT21, NYAP2, OAT, OAZ1, OSBPL1A, OSBPL3, OXR1, P2RX7, PAIP2, PAK1, PAPSS2, PARK7, PCDH7, PCMT1, PCP4, PCP4L1, PCSK1, PDCD6, PDE1A, PDE1C, PDE8B, PDYN, PDZD2, PEBP1, PEG3, PENK, PFKP, PFN2, PGK1, PGM2L1, PHACTR1, PHYHIPL, PIK3R1, PJA2, PKIA, PLCB4, PLCH1, PLEKHH2, PLOD2, PNISR, PNMA2, PPIA, PPM1A, PPP1R1A, PPP2CA, PPP2CB, PPP2R2B, PRDX2, PRDX3, PREPL, PRKACB, PRKCA, PRKCE, PRUNE2, PSRC1, PTER, PTGDS, PTPRO, PTPRT, PTPRZ1, QKI, R3HDM1, RAB11A, RAB1A, RAB27B, RAB3B, RAB3C, RAB6A, RAB6B, RALYL, RAPGEF4, RASGRF2, RBFOX3, RBMS1, RBX1, RCSD1, RGS12, RGS6, RGS7BP, RNF11, RNPC3, RPL15, RSL24D1, RTN1, RTN3, RTN4, RXFP1, RYR3, SAP18, SARAF, SATB1, SATB2, SCG2, SCG5, SCN3B, SCOC, SCRG1, SDCBP, SDHB, SEC11C, SEC14L1, SELENOW, SEMA3A, SEMA5B, SEMA6D, SERINC1, SERPINE2, SGTB, SH3BGRL, SH3GL2, SHTN1, SIPA1L1, SIPA1L2, SKP1, SLC17A7, SLC24A2, SLC24A4, SLC25A29, SLC25A5, SLC35F1, SLC6A1, SLC9A6, SLITRK4, SMYD2, SNAP25, SNAP91, SNCA, SNCB, SNCG, SNU13, SNX10, SNX3, SOD1, SON, SORBS1, SORBS2, SORCS3, SORL1, SOX2, SPARCL1, SPOCK1, SPOCK3, SPP1, SPTSSB, SRP14, SRP9, SRPK2, SSU72, ST13, ST8SIA1, ST8SIA4, STAU2, STMN1, STMN2, STX1A, STXBP1, STXBP6, SUB1, SUCLA2, SULT4A1, SUMO1, SUSD4, SV2B, SYN1, SYN2, SYNJ2, SYNPR, SYT1, SYT6, TAGLN3, TANC1, TANC2, TBC1D9, TBL1XR1, TCEAL2, TCEAL7, TERF2IP, TESPA1, THRB, THSD7A, THY1, TIMM17A, TM6SF1, TMEM230, TMOD2, TMSB10, TMTC4, TOLLIP, TOP2B, TOX, TPD52L1, TPI1, TRABD2A, TRIB2, TRIM37, TRIM44, TRMT9B, TRPC3, TRPS1, TSC22D1, TSPAN7, TSPYL1, TUBA1B, TUBA4A, TUBB, TUBB2A, UBB, UBE2N, UBE2QL1, UBE2V2, UBL7, UCHL1, UCHL5, UQCRC1, UQCRC2, UQCRH, VAMP2, VAV3, VDAC1, VDAC3, VSNL1, VSTM2A, VTA1, VXN, WASL, WLS, WSB1, WSB2, YPEL3, YWHAB, YWHAE, YWHAG, YWHAH, YWHAZ, ZBTB16, ZFAND5, ZNF385D, ZNF536, ZNF608, ZNF83, ZNF883

Column: 40246_2021_368_MOESM3_ESM.xlsx-DE-VISP-Unnamed_6
Caption: We have used single-cell RNAseq data from **3**  Additional file 3. Supplementary Tables - 4, 10, 13, 14, 17, 18, 19
Genes (816): AASDHPPT, ABAT, ACAP3, ACLY, ACOT7, ACP1, ACSL3, ACSL6, ACTB, ACTG1, ACTR10, ACTR3, ACTR6, ADAM22, ADCY2, ADH5, AGAP2, AGGF1, AK5, AK6, AKAP11, ALDOA, ALDOC, AMER2, AMN1, ANAPC13, ANKRD18B, ANKRD36, ANKRD36C, ANKRD46, ANXA7, AP1S2, AP3M2, AP5M1, APLP2, APOD, ARCN1, ARF1, ARF4, ARF5, ARHGAP12, ARL1, ARL2BP, ARL3, ARL4C, ARL5A, ARL6IP1, ARL6IP5, ARL8B, ARLN, ARMC8, ARNT2, ARPC1A, ARPC2, ARPC3, ARPP19, ARPP21, ASAH1, ASPH, ATAD1, ATL1, ATP1B1, ATP2A2, ATP5F1A, ATP5F1B, ATP5F1C, ATP5MC1, ATP5MC2, ATP5MC3, ATP5MF, ATP5MG, ATP5MJ, ATP5PB, ATP5PD, ATP6AP1, ATP6AP2, ATP6V0D1, ATP6V0E2, ATP6V1A, ATP6V1B2, ATP6V1C1, ATP6V1D, ATP6V1E1, ATP6V1G1, ATP6V1G2, ATP6V1H, ATXN10, AUP1, AZI2, AZIN1, B2M, B3GALT2, B4GAT1, BANF1, BCAP31, BCAT1, BDP1, BEX1, BEX2, BEX3, BEX5, BLOC1S2, BNIP3L, BPNT2, BRK1, BSG, BTBD3, BTF3, BTF3L4, BZW1, C12orf76, C5orf63, CAB39, CAB39L, CABP1, CACNA1A, CACNG8, CACYBP, CADM2, CALM1, CALM2, CALY, CANX, CAPZA2, CASD1, CCDC47, CCDC57, CCDC88A, CCK, CCNG2, CCNH, CCT2, CCT3, CCT4, CCT5, CCT6A, CCT7, CCT8, CD164, CD200, CD46, CD59, CD74, CDC42, CDC50A, CDH13, CDH9, CDS1, CDS2, CEP15, CETN2, CFL1, CFL2, CGGBP1, CHCHD2, CHD5, CHGB, CHMP5, CISD1, CISD2, CKAP5, CLCN3, CLCN4, CLDND1, CLK1, CLSTN1, CLTC, CLU, CMPK1, CNBP, CNIH1, CNST, CNTNAP2, CNTNAP4, CNTNAP5, COA1, COA3, COMMD1, COPS3, COPS4, COPS5, COPS6, COPS7A, COPS8, COX4I1, COX5B, COX6C, COX7B, CPD, CPE, CPNE4, CRBN, CRTAC1, CRYAB, CS, CSE1L, CSTB, CTSB, CUEDC2, CYCS, CYRIB, DAD1, DAZAP2, DBI, DCTN3, DCTN6, DDAH1, DDIT3, DDX1, DDX3X, DDX3Y, DEGS1, DGKZ, DHX9, DIPK1A, DLD, DMXL1, DNAJA1, DNAJB14, DNAJB4, DNAJB9, DNAJC12, DNAJC19, DNAJC7, DNAJC8, DNER, DPP10, DPYSL2, DSTN, DTD1, DTNA, DUSP1, DUSP6, DYNC1LI2, DYNLL1, DYNLT3, EDIL3, EFCAB14, EFHC1, EFR3A, EID1, EIF1, EIF1B, EIF3K, EIF4A2, EIF4G2, EIF5, ELMO1, ELMOD1, ELOC, ELOVL4, EMC4, EMC7, EML6, ENO1, ENO2, ENPP4, ENPP5, ENTPD4, EPS15, ERBB4, ERG28, ERP44, EXTL2, FAIM2, FAM171B, FAM216A, FAR1, FBXL2, FBXO11, FDFT1, FEZ1, FGF14, FH, FLRT3, FOS, FTL, FUT9, FXYD6, FYTTD1, GABARAP, GABARAPL2, GABRA1, GABRA2, GABRB1, GABRD, GABRG2, GAD1, GAD2, GAPDH, GDI2, GET1, GGPS1, GHITM, GIGYF1, GLRB, GLUL, GMFB, GNAQ, GNAS, GNG3, GOLGA7, GOLM2, GOT1, GPAT2, GPM6A, GPR155, GPX1, GPX4, GSK3B, GSKIP, GSTA4, GSTO1, GTF2A1, GTF3A, GUCY1A2, GUCY1B1, H2AZ1, H3-3B, HACD3, HADHA, HAX1, HDDC2, HECTD1, HERPUD1, HIGD1A, HINT1, HMGCS1, HMGN3, HMGN4, HMOX2, HNRNPA3, HNRNPC, HOOK2, HOPX, HS6ST2, HSD17B4, HSP90AA1, HSP90AB1, HSP90B1, HSPA13, HSPA8, HSPA9, HTR2A, HTRA1, ID2, IDH3A, IDH3B, IER3IP1, IFIT1, IFNGR1, IGK, IGL, IL6ST, ILF2, IQCK, IREB2, ISCA1, ISCU, ITFG1, ITGAV, ITM2A, ITM2B, IVNS1ABP, JAK1, JKAMP, KARS1, KCNAB1, KCNH3, KCNH8, KCNIP1, KGD4, KIFBP, KLF12, KLHDC2, KLHL2, KLHL9, KPNA2, KRAS, LAMTOR3, LAMTOR5, LAPTM4A, LDHA, LDHB, LEMD3, LEPROTL1, LGI1, LIFR, LMO3, LPGAT1, LRRC4C, LSAMP, LSM10, LSM3, LTN1, MAF, MAGED1, MAGED2, MAGEH1, MAP1B, MAP1LC3B, MAT2A, MAT2B, MATR3, MCTP1, MDH1, MDH2, MEAF6, MED21, MED4, METTL9, MICU3, MLLT11, MMADHC, MOCS2, MORF4L2, MPV17, MRFAP1, MRFAP1L1, MRPL18, MRPL3, MRPL42, MRPL48, MSMO1, MT-ND2, MT-ND4, MT-ND4L, MT-ND5, MTMR2, MTMR9, MTSS1, MTUS1, MTX2, MYL12B, MZT1, NACA, NAPB, NBDY, NCEH1, NCOA4, NDFIP1, NDN, NDRG3, NDUFA11, NDUFA12, NDUFA5, NDUFA6, NDUFA8, NDUFA9, NDUFAB1, NDUFAF4, NDUFB10, NDUFB3, NDUFB4, NDUFB8, NDUFS1, NDUFS2, NDUFS4, NDUFV2, NECAP1, NEDD8, NEFL, NEFM, NELL2, NETO1, NEUROD6, NGDN, NGRN, NKTR, NLGN4X, NME1, NMNAT2, NOLC1, NOP10, NRCAM, NRSN2, NSF, NTRK2, NUDC, NUDT21, OAT, OAZ1, OCIAD1, OLA1, OLFM3, OMG, OPA1, ORMDL1, OSBPL1A, OSBPL3, OSTC, OTUB1, OXCT1, PAM, PCMT1, PCNP, PCP4L1, PCYOX1, PDIA3, PDIA6, PEX11B, PGAP4, PGK1, PGM2L1, PGRMC1, PHACTR2, PHAX, PHYHIPL, PIAS1, PIP4K2A, PIP4P2, PITPNB, PITPNC1, PJA2, PKIA, PKM, PLCH1, PLD3, PLEKHH2, PNMA2, PNMA8A, PNPT1, PNRC1, POLR2B, POLR2K, POMP, PPA1, PPIA, PPID, PPP2CA, PPP2CB, PPP2R1A, PPP3CB, PPT1, PRCP, PRDX3, PRKACB, PRKAR1A, PRKAR2B, PRKDC, PRNP, PRPF8, PSAP, PSD3, PSMA1, PSMA3, PSMA5, PSMB1, PSMB5, PSMB6, PSMB7, PSMC2, PSMC6, PSMD1, PSMD6, PTAR1, PTGDS, PTGES3, PTPRE, PTPRM, PTPRR, PTPRZ1, PTS, QDPR, RAB11A, RAB14, RAB18, RAB1A, RAB2A, RAB3B, RAB3C, RAB3IP, RAB6A, RAD21, RAD51C, RAN, RANBP6, RAP1GDS1, RAP2A, RCAN2, REEP5, RGS2, RGS4, RGS7, RGS7BP, RHEB, RIC3, RNF13, RNF6, ROBO2, RORA, RPAIN, RPS3, RSL24D1, RTN1, RTN3, RTN4, SAMD8, SAR1B, SARAF, SAT1, SC5D, SCAMP1, SCD5, SCG2, SCG3, SCG5, SCN3A, SCOC, SCP2, SCRG1, SCRN1, SDCBP, SDF2, SDHB, SDHD, SEC11C, SEC62, SELENOH, SELENOK, SELENOM, SELENOT, SENP7, SERF2, SERINC1, SERINC3, SERPINI1, SETD7, SGTB, SH3BGRL, SH3BGRL3, SH3GL2, SKP1, SLC17A6, SLC1A2, SLC25A27, SLC25A3, SLC25A4, SLC25A5, SLC2A13, SLC35A5, SLC35B1, SLC38A1, SLC38A2, SLC3A2, SLC6A1, SMARCA2, SMDT1, SMIM14, SMIM43, SMYD2, SNAP25, SNAP91, SNCA, SNCB, SNRPB2, SNRPE, SNU13, SNX3, SOCS7, SOD1, SORT1, SPARCL1, SPCS1, SPCS2, SPIN1, SPINT2, SPOCK3, SPTLC1, SRP14, SRP9, SRRM2, SRRM3, SRSF11, SRSF2, SRSF5, SRSF6, SRSF7, SRSF9, SS18L2, SSB, SSBP2, STMN1, STMN2, STMN4, STRAP, STXBP5, SUB1, SUCLA2, SUGP2, SUMO1, SYNPR, SYT1, SYT13, SYT7, TADA1, TAF7, TAFA2, TAGLN3, TBCA, TBCB, TBK1, TCEAL1, TCEAL7, TCEAL8, TCEAL9, TCP1, TECR, TERF2IP, TEX2, THSD7A, THY1, TIMM17A, TIMMDC1, TIMP2, TM2D3, TM9SF2, TM9SF3, TMBIM4, TMED7, TMEFF2, TMEM147, TMEM14A, TMEM14C, TMEM165, TMEM205, TMEM230, TMEM242, TMEM258, TMEM33, TMEM35A, TMEM50A, TMEM59, TMEM60, TMEM69, TMEM9B, TMSB4X, TMX2, TOMM5, TOMM70, TOP2B, TPD52, TPI1, TPT1, TRAPPC13, TRIM2, TRIM23, TRMT10C, TSC22D1, TSC22D3, TSEN15, TSG101, TSN, TSPAN13, TSPAN3, TSPAN5, TSPAN7, TTC33, TUBA1A, TUBA4A, TUBB, TUBB4A, TUBB4B, TUSC3, UBA3, UBC, UBE2E3, UBE2N, UBE2V2, UBL3, UBL5, UBLCP1, UCHL1, UFC1, UGP2, UNC50, UQCR11, UQCRC1, UQCRC2, UQCRH, VAMP2, VAPA, VAPB, VDAC1, VDAC2, VDAC3, VMP1, VPS26A, VPS29, VPS35, VPS36, VPS50, VSNL1, VSTM2A, VTA1, WAC, WASF3, WASHC3, WDR47, WDR7, WDR83OS, XRCC5, YARS1, YPEL5, YWHAB, YWHAZ, ZBED11, ZCRB1, ZFAND5, ZFR, ZNF22, ZNF32, ZNF385D, ZNF536, ZNF770, ZYG11B

Column: 40246_2021_368_MOESM3_ESM.xlsx-DE-VISP-Unnamed_7
Caption: We have used single-cell RNAseq data from **3**  Additional file 3. Supplementary Tables - 4, 10, 13, 14, 17, 18, 19
Genes (1138): AAK1, ABAT, ABCA6, ABCA9, ABCC5, ABCF3, ABHD2, ABLIM1, ABRACL, ABTB3, ACADM, ACADSB, ACAP2, ACAP3, ACER3, ACSBG2, ACSL6, ACTB, ACTC1, ACTN1, ACTN2, ADAMTS17, ADAMTS5, ADARB1, ADCY8, ADCYAP1R1, ADD3, ADGRB2, ADGRL3, ADGRV1, ADRB1, AFAP1, AFF1, AFF2, AGPAT4, AHI1, AK5, AKAIN1, AKAP1, AKAP12, AKAP13, AKAP5, AKR1B1, ALDH5A1, ALDOC, ANK1, ANKRD18A, ANKRD26, ANKRD36B, ANKS1A, ANO1, ANO4, ANO5, AP5M1, APC, APLP1, APOD, ARAP2, ARG2, ARHGAP12, ARHGAP20, ARHGAP21, ARHGAP26, ARHGAP32, ARHGAP5, ARID4A, ARL4A, ARL4C, ARMCX4, ARNT2, ARPC2, ARPP19, ARPP21, ART3, ARX, ASCC3, ASNS, ATP10D, ATP1A3, ATP1B1, ATP1B2, ATP2B1, ATP2B4, ATP5F1A, ATP5F1B, ATP5MC1, ATP5MC3, ATP5PO, ATP8A2, ATR, ATRNL1, AUH, B3GALNT2, B3GALT2, B3GAT1, B3GLCT, BAALC, BACH1, BAIAP2, BARD1, BASP1, BCAT1, BCL11A, BCL11B, BCL6, BDH2, BEX1, BEX2, BEX5, BHLHE22, BHLHE40, BIVM, BLM, BMERB1, BRD10, BRINP1, BRINP3, BRK1, C14orf132, C1orf115, C2CD5, C2orf80, C6orf136, CA10, CA11, CA8, CAB39L, CABP1, CACNA1E, CACNA2D1, CACNA2D2, CACNA2D3, CACNB3, CACNG3, CACNG8, CADPS, CADPS2, CALD1, CALM1, CALM2, CALN1, CALU, CAMK1, CAMK2A, CAMK2B, CAMK4, CAMKK1, CAMKV, CAPN2, CAPRIN2, CAPS2, CARMIL1, CBLN2, CCDC112, CCDC144A, CCDC91, CCDC93, CCK, CCNB1IP1, CCPG1, CD47, CDC40, CDC42EP3, CDH10, CDH18, CDH7, CDH8, CDHR1, CDK14, CDK17, CDK5R1, CDS1, CELF2, CERCAM, CERK, CES4A, CFAP91, CFL1, CFLAR, CGN, CHD3, CHD6, CHGA, CHGB, CHL1, CHN1, CHN2, CHRD, CHRM3, CIAO2A, CIART, CKMT1B, CLCN2, CLEC16A, CLEC2L, CLIP1, CLIP4, CMYA5, CNKSR2, CNNM1, CNTLN, CNTN1, CNTN4, CNTNAP2, CNTNAP3, CNTNAP4, COA1, COBL, COL16A1, COL24A1, COL4A1, COL4A2, COL6A1, CORO6, COX7A1, CPEB2, CPLX1, CPLX2, CPNE4, CPNE5, CPNE6, CPNE8, CPNE9, CRACDL, CRBN, CREBZF, CREG1, CREG2, CRH, CRHBP, CRIM1, CRIP2, CRTAC1, CSGALNACT1, CSRNP3, CTNNA2, CTPS1, CTSB, CTSK, CTSL, CX3CL1, CXXC5, CYC1, CYCS, CYP2U1, CYRIA, DAAM1, DCAF6, DCLK1, DDAH1, DDIT3, DECR1, DENND1B, DGKB, DGKD, DGKE, DGKH, DGKI, DHCR24, DHDDS, DIPK1B, DIRAS2, DKK3, DLG1, DLGAP2, DLX1, DLX5, DMAC1, DMD, DNAJA4, DNAJC21, DNER, DNM1, DNM3, DOCK11, DOCK4, DOCK9, DPH7, DPP10, DPY19L1, DPY19L2, DPYSL2, DRC11, DRP2, DSCAM, DTNA, DTX4, DUSP6, DYNLL1, DYNLRB1, DYNLT5, DZIP1, ECI2, ECM1, EDIL3, EED, EEF1A1, EEIG2, EFHD2, EFR3B, EGR1, EGR3, EIF2AK4, EIF2B5, ELAVL2, ELAVL4, ELL2, ELMO1, EMB, EMC2, ENAH, ENC1, ENTPD3, EOGT, EPB41L2, EPHA4, EPHA5, EPHB6, EPHX2, EPN2, EPRS1, ERBB4, ERC1, ETFDH, ETS2, ETV5, EVI5, EXOC6, FAHD1, FAM135B, FAM171A1, FAM184B, FAM20C, FAM78B, FANCL, FASTKD1, FAT3, FBXL5, FBXO44, FBXW7, FEZ2, FGF12, FGF9, FGFR1OP2, FHOD3, FKBP1B, FLRT2, FLRT3, FLT3, FMNL2, FNBP1L, FNBP4, FNDC5, FOXP1, FOXP2, FOXRED1, FRAS1, FSTL5, FTL, FUT9, FXYD6, FXYD7, FZD3, GABARAPL1, GABRA2, GABRA5, GABRB2, GABRB3, GABRD, GAD1, GAD2, GALT, GAP43, GAS2, GAS7, GASK1B, GATM, GDA, GDPD5, GFRA2, GGA2, GHITM, GIT2, GLCCI1, GLDN, GMFB, GNAL, GNAO1, GNAQ, GNG2, GOLGA2, GOLGA4, GOLGA8B, GOLGB1, GOLIM4, GOT1, GPM6A, GPM6B, GPR158, GPR161, GPR22, GPR26, GPRASP1, GRAMD1C, GRAMD2B, GREB1, GRIA2, GRIA4, GRIK3, GRIN3A, GRIP2, GRK3, GRM1, GRM3, GRM7, GSAP, GSN, GSTA4, GSTK1, GSTM3, GYS1, H4C3, HAPLN1, HAPLN4, HCN1, HECA, HERC3, HIVEP2, HLF, HMGB1, HMGN3, HOMER1, HOMER3, HOOK2, HOPX, HPCA, HPCAL4, HPS4, HRH2, HS3ST1, HS3ST4, HS3ST5, HS6ST3, HSBP1L1, HSD17B4, HSPA4L, HSPB3, HSPD1, HSPE1, HSPH1, HTR1F, HTR2A, HUNK, ID2, ID4, IDH3A, IFT122, IGF1, IGFBP2, IGSF8, IL11RA, IL1RAPL1, ILDR2, IMMT, INA, INF2, INPP5J, INTS6L, IPCEF1, IQCB1, IQCK, IQGAP1, IRAG2, ISCU, ITGA11, ITGB8, ITM2A, ITM2C, ITPK1, ITSN1, JAK1, JAM2, JCAD, KALRN, KAT2A, KAZN, KCNAB1, KCNAB3, KCNB1, KCNC1, KCNC2, KCND2, KCNH8, KCNIP2, KCNIP4, KCNJ3, KCNJ9, KCNK1, KCNMB2, KCNS1, KCNS3, KCNT2, KCNV1, KCTD1, KHDRBS3, KIAA0319, KIAA1217, KIAA1549L, KIFAP3, KLC4, KLF12, KLF13, KLF6, KLF9, KLHDC2, KLHL2, KLHL5, KRIT1, LAMA4, LANCL1, LAPTM4B, LBH, LCOR, LDB2, LGALS8, LGI1, LGI2, LGI3, LGI4, LGMN, LGR4, LHFPL6, LHX6, LIMCH1, LIN7A, LIN7C, LINGO1, LINGO2, LMBR1, LMF1, LMO3, LMO4, LMO7, LMOD3, LOC728392, LPCAT4, LPIN1, LRATD1, LRP8, LRPAP1, LRRC38, LRRC39, LRRC7, LRRC8B, LRRFIP1, LRRIQ1, LRRK2, LRRN3, LSAMP, LSM3, LTN1, LUZP1, LY6E, LYPD6, LYPLA1, MAF, MAFB, MAGI1, MAGI3, MAL2, MAN1A1, MAN1A2, MAN1C1, MANBA, MAOB, MAP1A, MAP2, MAP2K1, MAP3K5, MAP4K4, MAP6, MAP6D1, MAP7D1, MAP7D2, MAP9, MAPK1, MARCKS, MARCKSL1, MAST3, MAT2A, MBNL2, MBOAT2, MCC, MDH1, MED10, MEIS2, MET, METAP2, METTL22, MGLL, MICU2, MIS18BP1, MITF, MLIP, MNS1, MOBP, MPC1, MPV17, MRAP2, MROH1, MRPS22, MRRF, MRS2, MRTFB, MSI2, MSMO1, MSRA, MT-CO1, MT-CO3, MT-CYB, MT-ND1, MT-ND2, MT-ND4, MT3, MTFR1L, MTG1, MTMR4, MTMR6, MTSS1, MTURN, MTUS1, MYLK, MYO16, MYO1B, MYO5B, MYO6, MYRFL, N4BP2L1, N4BP2L2, NAA16, NAB1, NACC2, NARF, NARS1, NAV1, NCOA2, NDFIP2, NDRG1, NDRG4, NDUFA12, NDUFA6, NDUFB5, NDUFB8, NDUFS2, NDUFV1, NECAB1, NEDD4L, NEFH, NEK1, NELL1, NELL2, NETO1, NETO2, NEUROD6, NF1, NFIB, NFIX, NFKBIA, NGEF, NGRN, NHP2, NHS, NIPAL2, NLK, NMNAT2, NNAT, NNT, NOP58, NPAS2, NPPC, NPTX1, NPTX2, NPTXR, NPY1R, NQO2, NR2C1, NR2F1, NR3C1, NRCAM, NREP, NRGN, NRIP3, NRN1, NRSN1, NRXN1, NSMCE3, NTNG1, NUAK1, NXF1, NXPH1, NYAP2, OGA, OLFM1, OLFM3, OPTN, ORMDL1, OSBPL2, OSBPL3, OSBPL6, P2RX7, PAK1, PALLD, PALM2AKAP2, PAM, PAPOLA, PAPSS2, PAWR, PCDH17, PCDH9, PCGF5, PCLO, PCMTD1, PCP4, PCP4L1, PCSK1, PCSK2, PDE1A, PDE1C, PDE2A, PDE4B, PDE4D, PDE8B, PDGFRB, PDHA1, PDP1, PDPR, PEAK1, PEBP1, PEG3, PENK, PEX1, PEX3, PFKFB3, PFKL, PFKM, PFKP, PFN2, PGM2L1, PGRMC1, PHACTR1, PHACTR2, PHC3, PHF20L1, PHKA1, PHKA2, PHTF1, PHYHIP, PIK3R1, PIP5K1B, PITPNC1, PKIG, PLCB1, PLCB4, PLCE1, PLCXD3, PLEKHA5, PLEKHH2, PLK2, PLOD2, PLPP5, PLXNA2, PLXNA4, PLXNC1, PNN, PNOC, PNPT1, POSTN, POU6F2, PPARGC1A, PPFIBP1, PPIA, PPIP5K2, PPL, PPM1E, PPM1K, PPP1R9A, PPP2R2C, PPP3CA, PPWD1, PRDM1, PRDM8, PRDX1, PRDX2, PRKAA2, PRKACB, PRKCB, PRKCE, PRP4K, PRPSAP1, PRSS3, PRXL2A, PSAP, PSRC1, PTER, PTGDS, PTGR3, PTK2B, PTMA, PTPN14, PTPN3, PTPRD, PTPRE, PTPRF, PTPRK, PTPRM, PTPRO, PTPRR, PTPRS, PTPRT, PUS7L, PVALB, PWP1, PXDN, PXDNL, QPCT, R3HDM1, R3HDM2, RAB24, RAB3C, RAB3IP, RAC1, RALGAPA2, RALYL, RANBP6, RAP2A, RASGRF2, RASGRP1, RASL10A, RASSF4, RASSF8, RBFOX3, RBMS3, RCOR3, RECK, REV3L, RFTN1, RGS4, RGS5, RGS6, RHOBTB1, RHOBTB3, RHOT2, RIMBP2, RIMS2, RIMS3, RNASET2, RND3, RNF112, RNF144B, RNF170, ROBO2, RPH3A, RPL21, RPL3, RPL31, RPL37A, RPL38, RPL7, RPP25, RPS12, RPS14, RPS19, RPS27A, RPS6KA2, RSKR, RTN1, RTN3, RUBCN, RUNX2, RXFP1, RYR1, RYR3, SACS, SANBR, SARAF, SAT1, SATB1, SATB2, SCAI, SCG2, SCG5, SCML1, SCN1A, SCN2A, SCN3A, SCN3B, SCN8A, SDR16C5, SEC14L5, SELENOW, SEMA3A, SEMA3E, SEMA4D, SEMA5B, SERPINE2, SERPINF1, SERPINI1, SESTD1, SETBP1, SEZ6L, SGK1, SH3BGRL2, SH3GL3, SH3PXD2A, SHANK2, SIDT1, SIKE1, SIRPA, SKAP2, SLC15A2, SLC17A6, SLC17A7, SLC19A2, SLC1A2, SLC24A2, SLC24A4, SLC25A12, SLC25A16, SLC25A3, SLC25A36, SLC25A4, SLC25A5, SLC26A4, SLC29A1, SLC2A11, SLC2A13, SLC35F3, SLC38A1, SLC38A11, SLC39A10, SLC44A5, SLC47A1, SLC4A10, SLC4A3, SLC4A7, SLC4A8, SLC5A3, SLC5A6, SLC60A1, SLC6A1, SLC7A8, SLC8A1, SLC8A2, SLC9A9, SLIT2, SLITRK2, SMYD2, SNAP25, SNCA, SNCG, SNTG1, SORCS1, SORL1, SOX6, SPARCL1, SPATA20, SPATS2L, SPEF2, SPHKAP, SPOCK3, SPON1, SPTAN1, SPTBN1, SPTSSB, SRGAP3, SRRM3, SRRM4, SRSF1, SRSF5, SRSF7, SS18L1, ST6GAL2, ST8SIA3, STAMBPL1, STARD4, STMN1, STMN4, STX1A, STXBP1, STXBP6, SULF1, SUMO2, SUPT3H, SV2A, SV2B, SVIP, SYCP2, SYN2, SYNJ2, SYNPO2, SYNPR, SYT2, SYT4, SYT5, SYT6, SYT7, SYTL2, TAC1, TACC1, TACR1, TAFA1, TAGLN3, TANC1, TAOK3, TASOR2, TBC1D1, TBC1D32, TBC1D4, TBL1XR1, TBR1, TCAIM, TCF4, TCIM, TDRD3, TDRD6, TENM1, TESC, TESPA1, TFRC, THEM4, THEMIS, THOC1, THSD7A, TIAL1, TIMP2, TLE4, TM6SF1, TMEM108, TMEM132C, TMEM144, TMEM41A, TMEM50B, TMSB10, TMSB4X, TMTC1, TNFAIP2, TNRC6A, TOGARAM2, TOLLIP, TOX3, TPD52, TPD52L1, TRAF5, TRANK1, TRAPPC11, TRHDE, TRIB2, TRIP11, TRIR, TRPC3, TRPM3, TRPM4, TSHZ1, TSPAN14, TSPAN5, TSPAN7, TSPOAP1, TSPYL1, TTBK2, TTC21B, TTC9B, TTN, TTYH1, TUBA1A, TUBA1B, TUBB, TUBB4A, TUBE1, TUBGCP5, TXN, TYRO3, UBA3, UBAC1, UBE2E3, UBE4A, ULK3, UNC13B, UNC13C, UNC80, UPP1, UQCRC1, USP45, USP48, USP8, VAMP1, VDAC3, VIPR1, VPS13C, VPS13D, VSNL1, VSTM2A, VWC2, VWC2L, WASF1, WASF3, WDR12, WDR19, WDR47, WIF1, WSB1, WSB2, WWC2, YTHDC2, YWHAE, YWHAH, YWHAQ, YWHAZ, ZBTB1, ZBTB18, ZC3H8, ZDHHC23, ZFYVE21, ZMAT4, ZMYM5, ZNF124, ZNF365, ZNF385D, ZNF441, ZNF493, ZNF536, ZNF641, ZNF655, ZNF692, ZNF704, ZNF804A, ZNF83, ZNF841, ZNF91
